Paper: PMC12390769 (part 21 of 23)
Gene lists read by software from the paper's tables and supplementary files (Rummagene). Names were converted to human gene symbols, whatever the organism studied; row order is not kept.

Column: CTM2-15-e70449-s002.xlsx-Table_S18-Unnamed_875
Genes (257): NDUFV1, HEBP1, MAP4, RAB22A, FBLN1, CHMP1B, AKAP10, SF1, GSN, FSCN1, PRDX1, GUCY1A2, CNTNAP4, ISOC1, USP8, MAP2, LSAMP, CD44, SMC1A, SNRPA1, RPL28, PHGDH, H2BC7, MAG, PCMT1, EPB41L2, VIM, DKK3, PHF24, KIF21A, GSTO1, GHITM, MRI1, HPRT1, NPC2, PC, CDC42BPB, LIMK1, GABRB2, RCN2, BAALC, LHPP, CHM, H4C2, SGIP1, SLC25A20, NDUFS6, SF3A1, PARK7, RLBP1, WDR82, LSM8, CNP, AQP1, SEPTIN10, LAMP2, CADM4, MAP4K4, EPRS1, CPNE8, SH3BGRL2, PRELP, ITPR1, NFASC, OMG, CASKIN1, YLPM1, HSD17B4, ELMO2, HNRNPAB, TALDO1, LIMS1, PRPF8, SOD1, STX8, SNRPB, IQGAP1, CSNK1E, SUPT16H, SEC16A, CPT1A, GUCY1B1, CBR1, FAM169A, ITIH4, STOML2, MGLL, VPS28, DPP10, CNTNAP2, GOLGA7B, RPL36, YBX1, JAM3, CLYBL, DYNC1I2, MOG, EIF4A1, WASHC2A, RAB6A, HNRNPM, APRT, PLCB1, AKR1A1, ERMN, GSK3B, ME3, EPHX1, CYB5R2, PEX5L, RASGRF2, HYI, BCKDHA, KIF5B, SYT7, RAB7A, DLGAP1, CELF1, PFDN2, PITHD1, DDAH2, KCNC1, MBP, NCEH1, PFN2, SNX6, SBDS, HNRNPA1, LMNA, RNF126, LPP, FAM241B, CDH13, LLGL1, ANXA11, ATP1A1, SH3GL1, PRKRA, IGSF8, STX6, LRPPRC, CRYAB, WNK1, AJM1, TMEM65, CKMT1B, RPE, SIRT2, PSMC6, CD9, LAMTOR5, CCDC127, ATP6V1H, SHTN1, MYO5A, PLXNA4, H3-3A, PPP3CB, STOM, L1CAM, DPYSL3, ASPA, WIPI2, SORBS2, B2M, HNRNPU, HERC1, TMEM94, WDR44, DNM1L, HTT, NAV1, NUDCD2, PDCD6, SFXN1, GJB6, SPTBN2, HSPA2, RACK1, PRXL2A, CTTNBP2, HAPLN4, SCAI, RPA1, CHMP1A, PTGDS, PABPN1, EFHD1, PSMA7, PSMA2, GIT2, CDC42EP1, CCZ1, ELAVL4, CAMLG, RAB2B, CRABP1, LONP1, GLUL, RAB5B, TJP2, MVP, RO60, CD99, GNAQ, NTRK3, SLC9A1, MTURN, USP19, BCAS1, ARCN1, PAFAH1B3, EPHB2, MAPK9, VPS33A, ADGRB3, GPRC5B, ANKS1B, ADD3, PHYHIPL, FXR2, NRBP2, PSAT1, CYP4X1, IDH2, AGT, CNDP2, OXR1, PGLS, APBA1, PLBD2, HAPLN2, SLC44A1, CAMKK2, AMBP, ATP2B1, TRIM28, ERP29, APBB1, H2AZ2, SRGAP3, TXNDC17, TMED4, OGDH, RDX, PUDP, G6PD, CAP2, ACTG1, RPH3A, ROCK2, ABCA2, EVI5L, LDHD, SNX17, SPAST, EIF2S1

Column: CTM2-15-e70449-s002.xlsx-Table_S18-Unnamed_882
Genes (185): HNRNPLL, SFXN3, DGKG, DLST, PTGDS, HLA-A, APBB1, CNTN2, TMED8, IQSEC3, MAGI1, IGSF8, PHACTR1, DMTN, SLC4A8, ACADVL, MYO5A, ABLIM2, CAPS, RAP2B, GATM, RPS3, CAMK2D, NECAB2, PRAF2, CAMKK2, MFSD6, DIRAS1, ACO2, DLGAP2, TFAM, NCAM1, PHB2, TMEM65, SPTBN2, LIMK1, PAFAH1B3, RPL36, CCDC177, ARMC10, FASN, TPP2, NSF, EPHX1, LGI3, PITRM1, BCAS2, DHRS7B, NIPSNAP2, PC, THRAP3, ATP5F1A, CMTM5, PRKAG2, ANXA11, CCDC43, CNTNAP4, HDGFL2, MICU1, DHTKD1, PODXL2, CORO1A, DYNC1LI1, ATP2B4, ACTN4, TUBAL3, MICAL3, ACSL6, ETFB, GOLGA7B, RUFY2, MZT2A, NPTX2, EEF1G, RPL28, ADCY2, FBLN1, PEA15, CASTOR2, CRAT, ATP8A1, HEPACAM, RABGAP1, NDUFA12, UBL4A, NDUFV1, SEPTIN9, PMPCB, ATP1A1, SCAMP1, PSME3, PRKCE, ABAT, AQP1, PEPD, CPNE6, TCEAL5, NPTXR, RNF126, UBE4A, ASPHD1, TBCC, SNTA1, UBA1, SARNP, CRYM, PSMB7, MOB1B, ABCA2, MAPK1, PPP3CA, HAPLN4, PPM1B, TMED7, TMEM132A, CDH13, OXR1, ITPR1, ASNS, CD99, STX1A, PTBP1, HPRT1, ATP2B1, ALDH3A2, PRKRA, TPP1, VAT1L, VARS1, FLOT2, H2BC7, CRTC1, HAPLN1, HERC1, GDA, TP53BP1, NEFH, RPH3A, GOLPH3, MRI1, IST1, YBX1, CNTNAP2, RBM4, ACTG2, DYRK1A, B2M, GABRA1, SV2B, LSM8, COL6A1, UBA2, DECR1, UFC1, PSME1, TUBA8, ERP44, CHMP6, APOE, CPQ, PLCB1, CPD, AJM1, HERC4, ATP5PO, EFHD2, BANF1, APOO, ERP29, CDC50A, PDE2A, ITPKA, OPTN, CPNE5, HMGCL, OGDH, OAT, DPYSL3, WFS1, PPP2R1A, CAPRIN1, LZTFL1, COX7A2, CCT4, EPRS1

Column: CTM2-15-e70449-s002.xlsx-Table_S18-Unnamed_889
Genes (222): MAP2, RABGAP1, ABHD14B, LAMP2, DIRAS1, VDAC2, PCBP3, MRPL46, MRPL4, PCLO, SHANK2, WDR82, PRPF8, DTNA, COMT, MAPRE2, TUBA3C, NTRK3, LIN7A, AGTPBP1, PSMA7, HAPLN4, EIF4A1, DYNC1I1, GSK3B, YLPM1, ASPHD1, SIPA1L1, MLC1, GBP1, TRIM25, KCTD16, BSN, PGD, MRPL43, ERAP1, IMPA1, TPM1, OLFM3, HINT1, NSDHL, PMVK, DDB1, CRACDL, GNPDA2, ACSS2, RLBP1, ACTN2, ARCN1, PRKCG, MAPT, EPHX1, CCDC127, EIF1AX, PPM1A, MTX2, RBM8A, PODXL2, HPRT1, STOML2, RAB5B, MRPS28, FN1, DYNC1LI1, NDUFS6, EPHB2, SORBS2, TAGLN3, RIMS3, MOB1B, H2AZ2, RPL28, ELAVL4, APOO, PFN2, CNTNAP1, HSD17B4, UBA2, RAB2B, ANXA2, SLC24A2, IST1, AJM1, ANKMY2, MAOB, SEPHS1, DHTKD1, ALDOC, QPRT, ZNF428, BIN1, ILF2, KIF5B, CISD2, HDGFL2, RNMT, RASGRF2, RACK1, UGT8, ST13, SYNGAP1, FARSA, TJP2, CASKIN1, DCTN4, SRGAP3, PLCB1, LAMA5, CD99, ANXA4, SEC23IP, PITHD1, PRPS1, FBL, H1-2, TMEM65, TALDO1, STX1B, THEM6, SNX2, LAMTOR3, FAM241B, XRCC6, RPL32, FLNA, DNPEP, CDH13, HYI, MVP, LSM8, UBE4A, MAP6, TMEM205, LGALS3, UBA1, AQP1, MYCBP2, CRIP2, RAB7A, PAK3, DNM1L, NTMT1, EPN1, UBE2Q1, ABCE1, CTSZ, RO60, MRI1, NCAM2, CENPV, AGT, RAB5C, ALCAM, PCDH1, GNAQ, DYRK1A, ORM2, UFC1, SYNPO, PCMT1, HNRNPU, PICALM, PYGB, ADD3, NRBP2, SPTBN2, PYCARD, CAMKK2, CANX, PRKRA, CLDND1, PTGDS, STX18, B2M, DGKG, RPS6KA2, RPL36, PHYHIPL, ACTR1B, LSAMP, CAPN2, ATRN, CHCHD6, CCDC177, ACSL3, SMS, GNPDA1, SDSL, SLC25A20, ATPAF1, SNRPA1, NLGN2, CPQ, OXR1, DPP10, KRT1, CTSB, SYNJ1, DFFA, PPM1B, HSPH1, SFXN3, PBDC1, PPP1R9B, ARMC10, PTBP1, PABPN1, KTN1, CACNA2D1, CNTNAP2, MACROH2A1, HLA-A, TAOK1, ATG9A, SLC6A7, PSPH, CNPY3, HACD3, LONP1, GSTO1, RPS25, ACTR3B

Column: CTM2-15-e70449-s002.xlsx-Table_S18-Unnamed_896
Genes (162): PDK1, ASPH, DYNC1LI1, CTNNA1, PKP4, ARHGAP44, KRAS, NOLC1, GNPDA2, TOP2B, MAP1A, SNRPA1, MRPL19, DNM1L, APIP, MAP6, ALDH3A2, CD99, NRBP2, NQO2, SYNGAP1, CDH13, SEMA6D, PLCB1, RAB7A, EPHB2, PRKRA, POLR2H, ATPAF1, CHMP6, RAB14, RRBP1, HAPLN4, VWA5A, OXR1, SKIC2, RAB31, PPP3CB, RETSAT, SLC27A1, RAB2B, CBARP, ACYP2, APOO, CENPV, VDAC2, PHYHIPL, WDR7, SKP1, STX1B, ARRB1, AP2B1, SVOP, CHRM1, ABHD12, GNAZ, IRGQ, PYGB, FLOT2, SEPTIN7, HACD3, CRIP2, CCDC93, SLC25A10, TXNDC5, FYN, MBLAC2, TAOK1, FBXL20, ALKBH4, AP2A1, PLPPR2, CHGB, PRPF8, WFS1, DDB1, RASGRF2, OTUB1, IAH1, PLBD2, CERS1, PEX5L, APBB1, ATP6AP1, MAPRE2, SOD1, RNF126, RAD23B, ANKMY2, DENR, HNRNPL, GPRC5B, TUBB3, EPHX1, RANGAP1, SORBS2, RAP2B, RACK1, LAMTOR3, TUBGCP3, ABCB7, PCMT1, VPS13C, NDUFS2, ARL6IP5, CYFIP1, CYC1, GLOD4, ADD3, AJM1, STOM, PFN2, SHANK3, IGSF8, ERP29, PFKM, AK5, UBA1, ALDOC, TMEM167A, CACNA2D1, SV2B, QPRT, NDUFA10, AP2S1, UQCR10, ABLIM2, AAK1, CCDC43, MAPK9, MAP1B, PFKP, WASF1, PFN1, CTTN, TPPP3, PDCD6, PRKDC, FBL, TRIM46, SH3GL1, PPP1R9B, HERC4, H2AZ2, NCAM2, SPTBN2, HARS1, STXBP5, TFAM, UPF2, SLC17A6, OAT, SLC6A7, SFXN3, SSR1, HYOU1, SNCG, EPN1, GARS1, AGRN, ABHD17B, MAP2

Column: CTM2-15-e70449-s002.xlsx-Table_S18-Unnamed_903
Genes (499): PPIB, HP1BP3, PMP2, MARK2, TXNDC17, DDHD2, CHL1, PGRMC1, GNB2, RNF126, NID2, CBR3, ITIH4, ADH5, GJB6, OSBPL2, VPS4A, CCDC6, SLC30A3, SAFB, FABP3, RAB5B, FBXO2, SLC25A12, PPP1R14A, COPS4, SH3GL3, GPI, ARL15, GCLC, APRT, RTRAF, GDPGP1, PUF60, TBC1D24, STX8, FAM241B, PSD3, LMNA, SLC17A7, RHOT2, BSN, USO1, RPL28, KIF5B, RAP2A, SYNGR3, SYN3, SIPA1L1, SHMT2, STOM, LPGAT1, OXR1, CAMSAP3, API5, TIAM1, ATAT1, SYNPO, LAMA5, LGI3, CAPNS1, UBE2Q1, SYNGR1, FTO, IST1, OLFM3, CA2, ACOX1, RTCB, TLN1, ABHD11, GDA, RNH1, ANXA6, CASKIN1, INA, PDHB, YBX1, XRCC6, PRKCG, MACROH2A1, PTGES2, ERLIN2, AP3B2, AGAP2, DYNC1I1, ARRB1, BCAT1, ATP6V1E1, TGM2, PVALB, MTX3, CPNE5, MEAK7, BASP1, GAA, UQCRH, ABHD10, SV2A, LARP1, IQGAP1, MYO1D, RAP1GAP, HNRNPA2B1, MYO5A, SYN2, WDR82, UQCC2, SOD1, BUB3, CLDND1, TAB1, HSPA9, MBP, AHNAK2, CARNS1, SCYL1, LSM8, ATP6V0D1, HBD, CD99, IDH3B, PHF24, CRIP2, FEN1, RAB3A, RPS18, DDB1, PRKDC, DDX17, PSMD5, NPTXR, PAFAH1B2, TP53BP1, ACADSB, RASGRF2, CTNND2, GSK3B, PAK3, LAP3, CNTN1, PCBP1, SNRPB, RPL36, PCDH1, LRPPRC, ACTR1A, NPTX1, CPNE4, RNASE1, DKK3, OGA, H1-0, DDX6, MGLL, IQSEC1, RACK1, TARS1, UCHL1, SEPTIN3, GPD1, HAPLN4, GNAI2, SEPTIN4, NCAM2, MVP, MPP2, MAPT, CACNA2D1, RAB3C, PLXNA1, RDX, SNCG, MPP1, NUCLEOLIN, UBE3A, CRACDL, REEP1, RPL13, ACOX3, PTK2B, ARL3, ZC2HC1A, NDUFAF6, RPS9, PCYT2, CHCHD6, CBR1, ARCN1, ANLN, PTBP1, VDAC2, LINGO1, DNAJC6, ACTN2, SHTN1, AMPH, PSMA7, ELAVL4, ADD1, NUDT14, RBFOX1, CNP, MTCL3, SRSF1, HYOU1, AKAP12, TRIM28, TRAPPC11, FABP7, RPTOR, MARCKSL1, RTN3, NQO1, EEF1D, LMNB2, MRI1, RPA1, ATL1, SURF4, TJP2, CAMKK2, ILF3, IPO7, APMAP, RAB11FIP5, KALRN, TAMM41, WDR13, CLASP1, PAK1, PLP1, PDPK1, FXYD6, BTBD17, PRXL2A, EGFR, CIAO1, FBXL16, PAK2, GLRX, PPP1CC, AGK, DNAJC5, UBE2N, HNRNPD, CAMK2D, LMNB1, LAMP2, FAM3C, SYNCRIP, ARHGAP1, DCTN4, SH3GL2, CMAS, BAIAP2, PYGM, PPT1, EEFSEC, RPL17, BLVRB, SCN2A, PIP5K1C, CDK14, GM2A, CYFIP2, PTPN11, ANXA11, SYNGAP1, DBN1, ERMN, PPME1, RPL4, ISCA2, THRAP3, NONO, ADD2, NRCAM, PALM, CHGB, TMEM163, LNPK, HNRNPM, NAPG, PRKACA, TAGLN3, SF1, DPP6, AJM1, GPX4, SLC44A1, LDHA, PABPC1, SHISA4, CANX, RPS25, UBA2, DHX9, HLA-B, ACSS1, SYT2, PPA1, SPTBN2, CCDC92, TIPRL, SNRPC, SLC12A5, NAPB, MAPK3, PRKCB, ANP32A, H2AZ2, GIPC1, CPT2, DEK, RPS11, COMT, LRRC75A, UFC1, TAF15, ACSL6, MTX2, ADK, CNTN2, SNU13, GIT1, ADAM22, DDT, TMX1, EMC1, GDAP1L1, SLC6A11, ANK2, MAPK1, TSLIG3B, DNPEP, GPM6A, ATP2B4, NCAN, VGF, UQCRC1, DBNL, L1CAM, NUMBL, IDH3G, MAG, H4C2, PCCB, ACSF3, NECTIN1, CPNE8, SPARCL1, SLC8A2, FN3K, DDX39B, STX7, GRHPR, ERH, DMXL2, AK1, TLN2, KTN1, TPP1, PRPF8, ETFA, ATP6V1A, GNG2, GNAO1, HEBP1, HBB, CRYAB, PACS1, CPQ, KCNA2, RPSA, RHOT1, DLG4, ATP6V1H, CCT8, CERS1, MAPRE2, PCMT1, PPP2R1A, LRRTM1, AP2B1, CADM2, RO60, RSU1, KRT1, ASPA, ENPP6, SYNJ1, ANXA7, XRCC5, ACAN, RPN1, STXBP5, PGM2L1, ECI2, EEF1A1, BCAS1, CAMKV, MARCKS, DIRAS1, HNRNPH1, DHTKD1, LRRC47, HDGFL2, DLG2, ABHD14B, LSAMP, UQCRC2, RPS6, CPE, RPS16, CHN1, ILF2, PDE2A, H2BC7, F13A1, PLEKHO2, QKI, LIMS1, CD9, PSMC3, CAPZB, ME1, SGSM1, L3HYPDH, NECAB2, DPP10, ABCE1, ACTR3B, SLC13A5, PYCARD, ELP3, SNRPD3, GPR37L1, PPP3CB, MAP2, RPL37A, STUM, RPL22, PGK1, RABGAP1, SIRPA, SMYD3, TMX3, FH, PTPA, TUBA3C, MOB1B, CYC1, DDAH2, HLA-A, ME3, ASRGL1, GOLPH3, AGTPBP1, NSUN2, ATCAY, ARHGAP5, TKFC, MAPK10, NRXN1, PGAM1, QDPR, LY6H, ANXA2, ACTR10, CORO1A, NDUFS1, HNRNPR, RTN1, RPL27, VPS26B, GPRIN1, HNRNPU, PRRT2, DCPS, SEPTIN11, ACTR1B, USP5, TIMM50, ABR, CPD, CDH13, CEP170B, NCAM1, MBOAT7, EPN1, DNAJB1, H1-2, HSD17B4, TNS1, PLBD2, MYH9, TPR, SFPQ

Column: CTM2-15-e70449-s002.xlsx-Table_S18-Unnamed_910
Genes (461): MAP1B, CLASP1, MVP, AARS2, HACD3, ANXA7, COPG2, EPHA4, PFDN6, MRI1, CD9, GDPD1, DBNL, RPL23A, DCLK1, MRPL38, NDUFS4, PPP1R14A, UPF2, GABRA3, SCN2A, ATE1, LMNA, FXYD6, RHOT2, AP3B2, CAMK2D, PCMT1, CISD2, CIRBP, RPH3A, GAA, SLC25A13, TMEM109, HNRNPU, NGEF, GNG2, PHF24, F13A1, RTCA, FAM3C, PPA1, PCSK1N, STUB1, ERH, CAMKV, LRRC75A, L1CAM, COX7B, NCAM2, ANK2, MT-ND5, C4BPA, KTN1, ME3, TAMM41, BANF1, BSN, ISOC2, LNPK, ATP2B1, LDHA, SULT4A1, YWHAZ, HEBP1, AIDA, THY1, MIMS1, PDIA3, DPP6, ATCAY, RAB11FIP5, PRKDC, SYNGAP1, EVL, PLXNA1, ERP29, MT-ATP8, LRRC7, ISCA2, NPEPL1, CHCHD6, DHX9, TBC1D10B, RAP1GAP2, FKBP2, BNIP1, CRIP2, MTHFD1L, HBD, CCDC136, ILF3, CARNS1, GLTP, SYT7, STX7, PTPRZ1, PIP4K2C, MAP2, SLC12A5, CYC1, PPM1F, SLC24A2, ARPP19, ILF2, CPE, CACNA2D1, ADD2, HSPA4L, SCAI, STK32C, PRDX4, CNTN1, ANP32A, GJA1, XRCC5, MRPS25, PADI2, PYGM, SLC27A1, HLA-B, GET3, FXR1, UCHL1, PGRMC1, H2BC7, MPP1, DNAJC7, DDB1, SLC8A2, MAG, CPNE5, MBLAC2, AK5, CAMSAP3, CALR, HBB, NAPG, CYRIB, CHMP1B, CRACDL, RANBP9, LLGL1, CAPZA2, CASKIN1, STOM, DNM3, PMP2, FAM241B, PI4K2A, DMTN, MOG, GDAP1, TOM1, TRIM46, ISOC1, APBA2, PODXL2, TPP1, UBE2Q1, RAD23B, EGFR, DDX39B, SNX6, PPIB, EPHX1, FAM120B, CBL, DDX6, SNX9, PRPF8, MTX2, NEDD8, RTN1, SDHB, SYT2, ARHGEF7, CNRIP1, USP5, DNAJC6, NRXN1, MCTS1, SCRN3, PCLO, PLD3, MAPK3, RAB3C, TCEAL5, HSD17B10, RAB3GAP1, PPME1, TARS1, HADHA, RSU1, LIPA, SETD3, COQ5, CNKSR2, IST1, CAPNS1, ACAN, GNB2, MACF1, NEFL, TMEM167A, FKBP3, HNRNPL, MTX3, GSK3B, SLC25A23, MAPRE2, CAPZB, QKI, SMC1A, MAP6, CHL1, STUM, RGS7, PRKCG, CCT3, CYFIP1, CEP170B, MARS1, PAICS, CTSZ, VPS35, HECTD4, OMG, CMTM4, DFFA, DIRAS1, AJM1, ELP3, LY6H, MARCKS, RPL36, ACTN2, OXR1, ELAVL4, SDHC, GNPDA2, PSMD5, IQSEC3, CA4, PKM, H1-4, KIF5C, LSM1, PRRT2, CARMIL2, GLRX, KGD4, CDC42BPB, PNPO, ARPC2, UBE2D3, TIMM50, SARS1, NCKIPSD, HIP1R, PRRT1, UQCRC2, THEM6, CNTN2, HNRNPM, FAHD1, PSD3, PIP5K1C, UBA2, BCAT1, ABLIM2, NPTX1, AKAP12, NEFH, SYNPO, DENR, DGKG, TMX3, HSPA13, PPP2R1A, CA2, HCFC1, CYB5R2, CTTN, SYN2, RPL28, CHGB, SLC1A4, STXBP5, HSPA9, DPP10, WDR13, FBXO41, CHI3L1, PRKCB, RPL17, ACSS1, SEPTIN2, PLCB1, ARPC5L, PALS1, ACSL6, ACP1, BRINP1, LGI3, SDSL, KCNC2, SRGAP3, RASGRF2, SLC44A1, MLF2, PLBD2, ANXA11, ITGA6, KIAA1549L, ETFA, SNCG, DNAJB2, CTNND2, AMBP, PALM, IDH3G, STX8, EIF2B1, TMEM35A, TPR, SYNGR3, NUCLEOLIN, LZTFL1, HERC4, OPCML, BAIAP2, SEPTIN4, OTUD7B, INA, MAP1A, PLCXD3, CCDC6, RGS7BP, GDAP1L1, HNRNPA2B1, HNRNPR, SEPTIN11, RTN3, TJP2, SYNJ1, USP47, PACS1, DBN1, PANK4, KCNA2, TPP2, RALYL, NCKAP1, TUBA8, PDK1, XRCC6, ANXA6, GPRIN1, CPM, EIF1AX, GAP43, PTRHD1, TMEM121B, PCK2, SNRPB, RPS18, DSTN, EFR3A, PDHB, ACLY, MBOAT7, VPS4A, MICU1, DARS2, CKB, RGS6, RRBP1, ADD1, MRPL10, BCAP31, MAPT, HYI, ACOT1, SEC24C, GDA, NUMBL, APMAP, HP1BP3, SGIP1, ARCN1, ABHD14B, PCYT2, HGS, RACK1, RPL4, CAT, EFTUD2, UQCRH, PCDH1, SCD5, OSBPL6, PGAM1, CLIC1, AGAP2, DMXL2, QDPR, CRYAB, F8A1, ARF4, RAB5B, NIPSNAP2, DYNC1I1, SHTN1, RPL27, CDC42EP1, VPS53, FBXL16, PGLS, PHYHIPL, EPS15, FIS1, PUF60, PVALB, ACTR3B, PPT1, PPP3CB, NDUFS3, CLCN4, MTHFD1, ATL1, PLS3, KIF5B, CNP, H1-0, CA1, H4C2, DIRAS2, WIPF2, COTL1, PPP1R9B, PCDH9, FDPS, NECTIN1, COPS6, RNH1, HCCS, ARFGEF2, FABP3, MACROH2A1, RNASE1, CBR1, SH3GLB2, LSAMP, AMPH, ME1, RO60, NADK2, HYOU1, LAMP2, SMU1

Column: CTM2-15-e70449-s002.xlsx-Table_S18-Unnamed_917
Genes (402): MAP2, FLNB, COQ5, CPNE3, CSRP1, HNRNPC, LMNB2, MGLL, PSAT1, FNTA, ITPKA, RABGAP1, PCP4, PRDX6, GSK3B, ANKS1B, CD99, DEFA3, PLP1, STX8, NPTX1, NDUFB5, MADD, DPP10, INA, ZYX, SCOC, ERMN, AJM1, MYH14, C1orf198, LMTK3, RPTOR, NEFM, GNG7, RTCB, ADCY9, SNCG, SDSL, SH3GL3, ATP5MG, PSD3, SYPL1, KDSR, L1CAM, BSN, PLS3, TMEM132A, ANXA5, GAA, TKT, GSTO1, RPH3A, RACK1, GSS, SH3GLB2, GSN, HDGF, GNA13, ATG5, SEPTIN4, PSMA7, SFPQ, SYN3, CHGB, AKR1A1, PTBP1, TPRG1L, RPL36, ZC2HC1A, PGM2L1, ACTN1, THRAP3, EZR, EPB41L2, ENPP6, DYNC1LI1, PLXNA1, CAPG, LHPP, VCL, RPL17, CYB5R2, FABP5, DMXL2, NEFH, PLEKHO2, CAMKK1, HSPA1B, AP2B1, PACS1, RPS18, PUF60, HLA-A, ALDH7A1, CTTN, TSLIG3B, ME3, CRYAB, CAPS, EFL1, PAK1, HNRNPM, CAT, UBE2Q1, MAP2K6, PPP3CB, PDIA4, ATP6V0D1, SLC44A1, MPP1, FXR1, PPP2R1A, ASRGL1, NDRG2, ACTR3B, MECP2, HEPACAM, TRIO, FKBP3, PRKAG2, SYT7, NUDT9, ACACA, SYN1, SORBS2, NT5DC3, CORO1A, GM2A, TBC1D24, H2BC7, CPT2, MYLK, DNM1L, PHGDH, HSPA2, ACSBG1, CDK14, ATP6V1C1, ACSF3, PYCARD, ARHGEF7, KCNA2, HNRNPU, SLC25A46, ABCA2, NECTIN1, QKI, TNC, ALDH3A2, NEFL, PARK7, CPPED1, PHB1, ANXA1, PIN1, RUFY2, NDRG1, DLGAP2, SYT2, ASPA, SCAMP4, COPB1, PRKRA, HNRNPA2B1, GRHPR, VIM, CACNA2D1, RDX, ST13, GPD1, KTN1, GLS, PACSIN1, CRBN, CLIC4, CAMK2A, CRYL1, NUMBL, RPL10A, CNRIP1, ARHGAP1, CHL1, CDH13, CACNG3, PSD, CPQ, MAP4, FSD1, ERP29, TPP1, PARP1, CASKIN1, CAMKK2, PDE2A, ATCAY, EIF1AX, SYP, IGLL5, PCMT1, MSN, CPE, SLC25A20, UBA2, PSME2, FLOT1, AMPD3, ORM2, OMG, APIP, ITGB1, RNMT, HNRNPA1, PDK3, AMBP, LGI3, SRP72, TRIM28, CPNE5, PTGDS, TUBB3, SYNGAP1, NUCLEOLIN, TXNDC17, DLG4, CNP, VCAN, SERPINH1, PPT1, DIRAS1, ABR, TCEAL5, CLTC, LLGL1, CTSD, PPP1R14A, H4C2, SH3GL1, ITPR1, SLC25A12, SHANK2, NID2, NCEH1, SYNGR3, APBB1, EIF4A1, TRIM25, PLCB1, DGKG, UBA3, STOM, RAB3C, MARCKSL1, BLOC1S2, PCLO, UBA1, RNF126, RNH1, SNX4, RO60, PYGM, LDHB, BCAS1, MBP, FBXL16, ITIH4, DDI2, CPD, ACAN, PSMD10, CAMK4, UBE4A, DNM1, ROGDI, ADD3, AARS2, PRKDC, PGLS, FLNA, PLD3, TJP2, SYNJ1, ATP6V1H, MYO1D, CD44, LYPLAL1, SCD5, DDX39B, YWHAQ, DHX9, XRCC6, PAFAH1B3, GCN1, OXR1, NRXN1, ANK2, MSRA, PRKCB, IGSF1, BAIAP2, MTX3, RHOG, LY6H, VTN, TLN1, AK5, PSMD8, SYN2, LSAMP, NCOA7, ADD2, SYNGR1, PLEC, APOD, CYFIP2, DDX17, SRSF1, EXOC6B, HNRNPR, CKMT1B, GFAP, ILF3, HSPH1, HSPB6, ALB, ANXA2, RPL28, EIF2B4, FBLN1, SCN3B, PADI2, RAB5B, AP3M2, RANBP1, MOG, RBP1, H2AZ2, FUBP1, DIP2B, HDGFL2, WDR45, SYNPO, PLIN3, DYNC1I2, DDAH2, HNRNPH1, RELCH, HP1BP3, PTPRK, PMP2, PGRMC1, HYCC2, AHNAK, SLC6A7, MACROH2A1, SCN2A, CPM, HEBP2, CAMK2D, UGT8, LMNA, LMAN2, ADGRL1, PAM16, MVP, HBB, RTN3, PRDX1, SHANK3, SLC8A2, ATAD3A, XRCC5, CBR3, TLN2, PIP5K1C, CHCHD6, ACTN2, HNRNPK, CADM1, FARSB, ASNS, DPP6, CADM4, PDK1, CAMKV, HEBP1, CAPN2, H1-4, GDA, PPIB, CPNE8, CBR1, WDR7, SV2B, CA2, DPYSL4, PRKCG, TF, GAP43, HAPLN2, PBXIP1, ATP6V0C

Column: CTM2-15-e70449-s002.xlsx-Table_S18-Unnamed_924
Genes (189): IDH3B, ABHD11, CNRIP1, GPM6A, LAMP5, HEPACAM, CAPNS1, HNRNPA2B1, CYB5A, NDUFB6, DAGLB, RAB1B, GNB5, MPP2, BCAT1, PALM, TPI1, TMEM205, CRTAC1, IGSF8, SCG3, DNPH1, PURA, ALYREF, RAB1A, HNRNPD, GPHN, ADSS2, NCALD, SPR, THEM6, CCAR2, ERP29, UBR4, KIAA1671, SEC61B, RGS6, PEBP1, AVL9, ERGIC1, LNPEP, USP9X, HLA-B, SLC4A1, TNR, ACADVL, CRYM, SLC3A2, HMGA1, PTDSS2, MRPL45, A1BG, ISG15, MANF, PLXNA4, IARS2, CPT1A, NCAM2, EEF2, CFL1, PTPA, HDHD3, HNRNPUL2, AGAP2, RPL12, CTNND2, H2BC7, WARS1, DAZAP1, ELOC, WDR11, SEC62, CPLX1, PSPC1, PSIP1, SLC25A5, AMPH, CAMKK1, PITHD1, SPRYD4, RBMX, NFASC, PRKCSH, SLC7A5, SARM1, PLA2G6, ATP6V1B2, TPPP, RALY, GUK1, TAB1, PSMD14, RAE1, NAXE, DDX17, SOD2, HGS, ACTN2, SERBP1, DHRS7B, PSMD4, YWHAH, MAP2K4, MATR3, GRIA3, CUL1, THOP1, SLC25A13, COL6A1, RIDA, ATP2B3, PGLS, CAPZA2, HECW2, CD47, SDHB, PNPO, VPS4A, PCYT1A, GATM, TACO1, BSCL2, C4BPA, TKT, KLHL22, BRSK1, FKBP15, CELF4, ANXA1, DYNLL2, MYH10, DYNC1I1, ATP5F1D, MAPT, ALDOA, HMGN2, RPL11, ALDH7A1, ACO1, XRCC6, DENND1A, TMCO1, CASKIN1, COPS3, SOD1, DPYSL2, CIAO1, FBXO41, TTC9C, PSMG1, CD200, PFAS, MYH9, NUCLEOLIN, TMEM160, ACACA, COQ5, FLOT2, FKBP1A, ACBD3, ADHFE1, OGA, EPB41L1, LRRFIP2, GOT1, REPS1, GARS1, MEAK7, UBA1, SNU13, AP2B1, PGAM1, SSB, PRDX6, MCCC2, KHSRP, SLC1A4, PGBD5, LYRM4, TMX1, LRRC59, MPP1, H3-7, MAT2B, NRXN3, ADSL, CDH2, HERC1, ALDH1B1

Column: CTM2-15-e70449-s002.xlsx-Table_S18-Unnamed_931
Genes (276): HTRA1, HSPA8, SBDS, ADSL, PADI2, ARPP19, PSD3, IFIT5, NDUFAF4, ELOC, SOD2, ALAD, CALU, PDCD6IP, PHF24, FKBP2, HNRNPD, H3-7, ANP32A, TNC, TPI1, HNRNPUL2, RNF126, CAMKK1, XRCC6, ASPNAT, PPP3R1, PHGDH, KYAT1, MTCH1, TUBA8, SLC7A10, PIP5K1C, ERP29, CIAO1, DHRS4, PRR36, PDHA1, CRYAB, RAB18, TMX3, EIF4G2, CBR1, CAMK1D, FARP1, TPPP, FUCA1, SCIN, PARP1, PTPA, SEPTIN3, ATP6V1A, RPS15A, CADM4, SV2B, ALDH9A1, ABHD6, NDRG1, ACTN1, NFASC, CYB5A, VDAC3, PLD3, BCAP31, EPRS1, PRMT1, AKR7A2, GAP43, CYB5R1, RBMX, FIBP, MANF, CD81, PDE2A, FGF1, GPD2, PIK3CA, MYLK, TUBA3C, INA, SRI, ERMN, C4BPA, SYNGR1, LANCL1, VAPA, ATP5PO, UBA1, ASMTL, LMAN2, KTN1, PSAT1, CSE1L, FIS1, KHSRP, FNBP1, VPS26C, UBA6, DBN1, SUB1, CORO7, CYB5R3, SRPK2, HACL2, ABCF3, KIAA1671, GRIA1, SCN1B, ITGB2, API5, PGAM1, ANLN, ACBD3, TKT, ATP6V0D1, GCLC, PSPC1, DHRS7, TP53I11, DPYSL2, PLXNB1, CLTB, MAP6, PSMG1, L1CAM, AKAP1, ZNRD2, USP9X, PRODH, PCCA, AMER2, NAPG, HP1BP3, ACTN2, CRYL1, TRIM28, CCNF, BASP1, XPO4, H1-0, PSMD14, PSMB2, MPP2, PLCB1, YWHAH, NRGN, HMGB1, GNA13, DBNL, PLCD1, APP, CNTN2, TTC7B, KYAT3, VPS35, PI4KA, LASP1, TUBB2A, RPL12, SRP68, ARPC2, GPM6A, CACYBP, CNRIP1, RPL15, MAT2B, SLC8A1, TPP1, CCZ1, DDAH2, SYNJ1, ATP6AP1, VPS26B, TPPP3, MIMS1, ADD3, ALDH7A1, LGI1, PSIP1, HEPACAM, TCAF1, CAMK2D, PDK3, BCAS1, TUBA4A, NAA10, OLA1, NEDD8, NCKAP1, CELF4, MYH10, ABHD14B, ME2, TRA2B, CALR, ATP6V1F, CPSF7, ASPA, SIRT2, CSRP1, VCAN, PPP1R14A, HSPA2, TSLIG3B, CFL2, MPRIP, PPP1CA, SLC1A4, FAM107B, NSF, BAIAP2, GLIPR2, PRDX6, CKMT1B, FASTKD4, ITM2B, SELENBP1, PCYT1A, GCLM, BIN1, EIF3I, ALDH1A1, ENDOD1, SNCG, DDT, RRAS, HSPA1B, LAMP2, CLTA, SLC44A1, RPL23, AP2M1, CDC50A, KPNA1, AUH, CSNK1A1, SHPK, GNAI1, LDHA, MYEF2, NIPSNAP1, ALDH1B1, HSPA4L, TNR, HYOU1, PSMD4, DLGAP2, CNPY3, CLASP1, CRAT, ENTPD2, RPS17, SFXN1, GGCT, IMMT, MAG, NCALD, HACD3, PRKCG, PEA15, PRKDC, PYGM, CADPS, LHPP, SEC61A2, CHMP1B, MAP2, HSDL1, HAPLN2, PPP1CC, S100B, VPS4A, OPALIN, CABP1, PLBD2, ADD2

Column: CTM2-15-e70449-s002.xlsx-Table_S18-Unnamed_938
Genes (356): TRPM1, FLOT1, SYT7, LIN7C, PITHD1, TNPO1, ACLY, IGSF8, IDH3B, CD47, CTNND1, UBA6, DCTN2, GSTZ1, C1QA, BPGM, SYP, CRIP2, PGK1, CAPZA2, VAPA, ACTN2, VCAN, NDUFB7, BCAS1, SLC8A2, TSLIG3B, SLC8A1, NIPSNAP1, MTCH1, GPD2, CACNA2D1, USP9X, ATP2A2, RPL12, ENO1, BAG6, RNH1, ASMTL, NDEL1, GOLPH3, PLXNA1, CACYBP, SUPT16H, CFL1, PFDN6, WDR11, MT-ND4, GATM, SACM1L, CHCHD6, WDR17, SYNE1, CIAO2B, DHX30, SLC1A2, NCAM2, GHITM, SYNJ1, LSAMP, PLCD1, NDUFB8, CALR, ABHD6, KYAT3, HAPLN1, NEFH, KHSRP, SHPK, GART, IMMT, MAG, DAG1, MBP, LRRFIP2, TRAPPC10, HSPA4L, RAB22A, FAF2, SNRPD1, PKM, ACACA, CACNG3, SLC1A4, CA2, SLC25A22, LYPLA2, HACD3, GFRA2, CRYL1, SRSF7, UCHL5, ALDH7A1, AVL9, CD9, VPS26C, GRIA2, CYFIP2, RAB6B, SNU13, THOP1, HAPLN2, PCYT2, CAMK1D, GCLM, GPM6A, ASAP1, TRIM46, PIP4K2A, BAIAP2, CELF4, DOCK9, RBP1, SYNGR3, CNRIP1, TMEM65, CYB5R3, DLG1, ASPA, XRCC6, CHMP2A, YWHAH, HSPG2, L1CAM, COX4I1, HNRNPU, HERC1, DLG4, ALAD, SV2B, GNPDA1, INA, NRXN3, ACBD3, MAPK3, SIRT2, EIF4A1, NCKAP1, TUBA8, RAN, CSPG5, STX12, ANLN, XPO1, MATR3, XPO4, CMAS, GGT7, RBM14, ERMN, PHGDH, TUBA4A, CYB5R1, GRM2, SF3A3, PDK3, H2BC7, PARP1, KIAA1671, KCNMA1, SNCG, SLC6A7, SEPTIN3, LGI1, ATP6V1F, PMP2, CLASP1, IQSEC3, ADGRG1, ATP8B3, PDCD10, NEMF, ATIC, STXBP6, PRKCG, SORBS1, SCN2A, PLXNA4, GRHPR, COPA, DPP10, CDC42, DHX9, PEBP1, ATP2B4, VAPB, AKAP1, ENPP6, PSMD4, SEPTIN11, ANKS1B, STX1A, TRIM28, CAMK2D, ABHD14B, ALYREF, QDPR, ARL2, HTRA1, RAB3C, BKGD, TUBB2A, CCAR2, PLXNB1, MAP2, UBXN6, NLN, ZNRD2, MACROH2A1, DBT, SEL1L, GPX1, C2CD2L, C2CD2, TRA2B, ATCAY, PDHA1, TPI1, LANCL2, MPP1, CHMP1B, ZYX, HNRNPR, TPPP, ACY1, DDX1, GNAI1, MYH10, AFG3L2, TXNDC17, SCAMP4, BCAP31, NEO1, UBE2D1, BID, PTPA, NEFL, LGI3, PADI2, GJA1, MT-CYB, MTMR7, NNT, GSN, CBR1, ALDH5A1, SLC7A5, CDV3, NLRC3, PSIP1, HSPA8, ST13, PDE2A, IMPA1, PI4KA, PSPC1, VPS4A, CALB1, H3-7, APMAP, DPP6, THTPA, RTCB, CUTA, MPV17, SEPTIN8, EPDR1, ROGDI, MANF, FLOT2, CRAT, ATP5F1D, CHMP4A, MT3, ACTN1, NECTIN1, HNRNPUL2, ATP1A3, PFN1, NAE1, PHKA1, TKT, SYNGR1, DNPH1, AK5, ENO2, ANP32E, DST, PFAS, AK1, SRSF9, GOT1, RBMX, EEF1D, SLC1A3, LANCL1, NADK2, HSPA2, NUCLEOLIN, TOM1, MAIP1, CDK16, PIP4P2, RAP2A, CADM1, NPM1, CLCN4, NFASC, GDAP1, NDUFAF4, DNAJA2, PRDX1, CD99L2, PIP5K1C, ENDOD1, GPD1, PPIA, ESYT1, AGRN, COL6A1, KRAS, TTR, HNRNPD, ACAN, SH3GL3, GCLC, CFL2, MPP2, VPS35L, CBARP, RPS5, NDUFB5, ARL8A, CNDP2, ELAVL1, MTCH2, PGLS, HSP90AB1, KIF5B, CBX5, EIF2B4, RAB1B, AMPH, LY6H, DYNC1I1, DBNL, AK3, ARPP19, HIP1, ATP2B3, CARNS1, VPS26B, DPYSL2, ILF2, CPPED1, LRRC57

Column: CTM2-15-e70449-s002.xlsx-Table_S18-Unnamed_945
Genes (314): PSMD4, CHGB, CAMKV, VSNL1, DMTN, PSPC1, ACTN1, DAG1, ROGDI, CAPN5, UQCRC1, ACBD3, OPCML, SYNPO, SERBP1, MARCHF5, NCAM2, CSTF2, NACA, PHF24, LGI1, DNAJA1, NCAM1, PTPA, EIF5B, CAPRIN1, CYFIP2, GCLM, NPTX1, ATCAY, UCHL3, TPP2, SEPTIN8, NDUFB8, APMAP, EIF3B, COPS8, HSP90AB1, UMPS, KPNB1, GPRIN1, UBA52, BKGD, SCN1B, LANCL1, MCCC2, C1QB, PLEC, PYCARD, RIDA, GRIA2, GNAZ, SUB1, PRKCG, EEF1D, HTRA1, DNAJB2, PAK3, CSPG5, PC, MSN, VAPA, GALM, RTN4, ST13, DGKQ, ACAP2, PTGR2, GUCY1A2, ARPC2, HPRT1, AGRN, BASP1, CRYL1, LDHB, TKT, AIMP1, PSMD2, CD63, FBXL20, INA, SYNGR3, RTN4IP1, RAPGEF4, ATP6V1E1, TIMM29, LRPAP1, CSNK1A1, PCCB, TAGLN2, DYNC1I1, SNU13, OGA, HACD3, CPLX1, GRIN2A, SH3GL3, PPA1, FECH, PLXNB1, RHEB, NECAB2, NEFL, TIPRL, ACAA2, ERP44, GALE, PTPN11, RBM14, SLC8A2, EPB41L2, PREPL, NUDT4, EHD3, TJP2, PLXNA1, AP3D1, WDR44, TOM1, ELOC, DLG2, CADM1, DDAH2, CLTB, MINDY1, HPCAL1, ADD2, TTC7B, HAPLN1, CBR1, ALDH7A1, NAE1, DBT, CDC50A, PRDX6, MYH14, CRK, SLC1A4, ANXA5, PHYHIPL, WDR7, CTNNA1, VCAN, HARS1, PHGDH, PPP1R9B, PMP2, GRK5, PGM2L1, MEMO1, HAPLN4, SEC61A1, ANKS1B, ACLY, ARL8A, EIF4A2, SLC30A3, RPS14, MIMS1, DKC1, LY6H, PIP5K1C, ARL6IP5, TRAPPC10, ZYX, EEF2, SEMA4D, COQ6, TNPO2, SV2A, S100B, PKM, DIP2B, RNF126, SET, ASTN1, SCAMP4, PACSIN1, ALDOC, TBC1D13, EZR, TMCO1, SEC23IP, EIF3I, VPS39, ATP5F1D, CDC42, PRKCE, LRRC8B, ATP8A1, ATP2B4, SEPTIN3, VAC14, ATE1, DLG4, RAB1B, DLAT, YWHAZ, ALYREF, GNAI1, GNA11, ASS1, SYNE1, RPL12, PEBP1, SLC4A1, HDHD3, TST, VARS1, VPS26A, UBR4, LRRC40, ALDH6A1, ALDH4A1, YWHAH, PAM, NCKAP1, PGLS, MYH10, DDX17, ACAN, CNR1, PARP1, DPP10, NHERF1, VPS35, DPYSL2, SCAMP1, MTCH1, HMOX2, MANF, SUPV3L1, ARF6, SYNGR1, CFB, SYT2, FLOT2, RRAS, PYGM, GPD1, PDE2A, HSPB8, CLCN6, HNRNPA1, TRAPPC8, PRMT5, OSBP, CAMK4, MRAS, CPNE6, MT-CYB, OGN, KIAA1671, SNAP91, SV2B, HNRNPA2B1, CFL2, ATP5F1B, IDH1, HID1, HSPA8, SYT1, HSPA4L, MAP2, HNRNPUL2, GHITM, TNC, PPP3R1, GOT1, WDR45, ALDOA, PSMB5, NEFH, SLC4A10, SNCG, FLOT1, SSR4, CNKSR3, CIAO2B, NAP1L5, COPA, DPP6, FIS1, DHRS4, LMAN2, CAMK2D, SULT4A1, ADGRB2, VTN, PEPD, PTPRZ1, DHRS7B, BAIAP2, GPM6A, AKR7A2, KHSRP, RBP1, GGT5, ADSL, GSN, PSAT1, ITPKA, RPS8, ACTN2, ABHD14B, PRKACB, PLCD1, NCS1, SPAST, EPHB6, RAB6B, USP9X, MT-ND1, SHISA7

Column: CTM2-15-e70449-s002.xlsx-Table_S18-Unnamed_952
Genes (221): PRMT5, HAPLN1, CELF1, ITGB2, HAPLN4, EPHB6, TMEM94, ACO2, ATRN, DPYSL3, ARHGDIA, BOLA2B, BCKDHA, ALDH6A1, GRIN2A, RPS26, SNAP25, ANXA11, BAALC, USP9X, CNBP, DHRS7B, KCMF1, PDLIM3, BSCL2, BCAP31, MAIP1, KIF21A, PVALB, FECH, BAIAP2, PTPRZ1, MLLT11, NPTXR, DHRS7, GHITM, RAB6B, NAPEPLD, FLOT2, OGDH, LGI1, SYT2, RRAS, BRSK1, ITPR1, NUTF2, DHX30, GNA11, AGL, RPL11, STXBP6, LAMTOR5, FN3K, VPS33A, ACAA2, HTRA1, VAPA, LANCL1, SPECC1, GNB5, NPC2, SLC60A1, STRN3, CCZ1, AMBP, MAP4K4, ACBD3, DGLUCY, CADM1, AVL9, PRKCE, PYGM, SNCG, CKB, ISLR2, ALDH2, MGST1, NDUFA7, KHSRP, RBP1, VSNL1, SERINC1, RPS8, B2M, PSMD14, ASTN1, CAMK1, MYH10, UCHL3, COPS8, ROGDI, HSPA4L, TP53RK, TSLIG3B, CPLX1, STMN1, ATP5F1B, ACSL6, CAMK2D, PRKAR1B, CYB5R2, GLUL, ZNRD2, ZYX, ADD2, PSPC1, JAM3, NDUFS5, CTTNBP2, SULT4A1, ARPP19, FIS1, HID1, BIN1, ATP5F1D, DYNC1I2, CRYM, CAPN5, C4BPA, EIF4A2, UQCRFS1, FSCN1, ACAN, VARS1, GSK3B, RPA3, CNTNAP2, STOML2, PRPF8, LRP1, VAT1, PREPL, RPL36AL, GCLM, KIAA1671, AHCYL1, RBBP9, CELF4, MECR, MEAK7, DHRS4, EVI5L, PTPRK, RCN2, DCTN6, SCIN, ARL8A, EHD3, PSMC5, PSMD2, RPL12, ABHD6, MPV17, NDUFV1, CHMP1A, PC, RAB1B, SERPINI1, EIF3B, PAK3, FKBP8, PSMD7, HPRT1, CAP2, CPSF7, VCP, PRXL2A, CAMKK1, CLYBL, NAE1, OSBPL2, NCAM2, DLAT, PPFIA3, NTRK3, WDR44, RTN4, SLC25A22, KRAS, UQCRC1, PCBP2, RTN4IP1, SPTBN2, TST, SLC2A13, ARAP1, HIBCH, MYEF2, ETFDH, PAFAH1B3, CS, TAPT1, MANF, PCCB, NAV1, NDUFC2, GPM6A, GPD1L, RHEB, NRXN2, HMGCS1, NAXE, GNPDA1, SYNGR1, GOT1, COPA, KCNC1, GUCY1A2, SEPTIN3, NECAB2, G6PD, DLGAP3, ADGRB2, TUBA4A, SPAST, GIT2, IQGAP1, ALDOC, NEMF, H3-7, NDUFB6
